Paper: PMC4572912
Source: Rummagene, which extracts columns of genes from supplementary tables. Genes are given as human symbols even where the study used another organism, and not in the table's order.

Column: v1.xml-Table_1-GENE_SYMBOL
Genes (22): ACTB, B2M, BGLAP, BGN, BMP2, BMP4, CD36, CDH11, COL10A1, COL1A1, COMP, DMP1, EGF, FGF2, FGFR2, GDF10, IGF1, IGF1R, ITGA1, MMP2, PHEX, VCAM1
